Paper: PMC4426843 (part 2 of 10)
Gene lists read by software from the paper's tables and supplementary files (Rummagene). Names were converted to human gene symbols, whatever the organism studied; row order is not kept.

Column: supp_btv023_supplementary_table_3.xls-miRanda_Targets-Flavin
Caption: Supplementary Data
Genes (1914): HPSE, RCAN3, GXYLT1, ABCA5, MPLKIP, DOCK8, FOXA3, HSPA2, TSC22D3, ELMO2, STON1, FOXJ2, RIMS2, SLC2A13, NUDT3, PPARGC1B, RTKN2, POLR2E, CPSF2, GK5, DPP3, KDM2A, DNAH2, RAD51D, PTPDC1, TDRD3, THOC3, SPTSSB, ADAM8, RPS6KC1, PTCD2, TRMT9B, CDC50A, CMTM4, SLC30A8, PIK3C3, STK25, ERCC6, MFN2, ABCG1, DUSP22, EIF4G1, NUCLEOLIN, GABPB2, SGMS1, VPS13A, UBOX5, LNPK, DHTKD1, MTDH, TNRC6A, MIB1, ATP8A1, HACD4, HBS1L, POLRMT, CA5B, TPCN1, CDYL2, CAMK2G, LDLRAD4, ZNF784, CORO1C, SEPTIN11, TACR1, RASAL2, PNPLA4, DNAJC16, DGKH, DNAH10, IKZF1, HSF4, AK2, KIF6, PGPEP1, IST1, RBBP4, EIF4H, INSIG1, GCA, UGCG, ABCA10, RYBP, PRPF38B, FMN1, LRP4, CBFA2T2, GPR26, EIF4EBP2, MKRN1, KSR2, RANBP3, ADAT2, GFAP, CRIM1, SWAP70, LPP, SLC25A37, SEPTIN8, HDAC9, COL4A3, ROBO1, GLS, SMNDC1, KIF1B, ZNF106, ARFGEF3, SSU72, ISCA2, COL14A1, MKKS, PIK3AP1, PSME3, RABGEF1, CBL, HOXA10, AKAP6, RHBDF1, CTSO, RAB5B, DDX11, FAM135B, WDR5, NEO1, SYT4, GSTM5, SHROOM3, SREK1, ARL10, EIF6, SART3, MTR, LASP1, XPO4, MAPK14, XIAP, KRR1, KREMEN1, PTGR3, PKP3, ATP2B2, AMOT, ZBTB47, PKD1, MRPL21, AP4S1, USP12, PANK3, SLC23A2, BRD7, ACVR1C, BPTF, ELMO1, CFLAR, RNF169, VHL, CRTAP, JAM2, PPIA, DNAH3, PIP4K2C, ABI3BP, IL36RN, SMAD5, ARHGAP19, KCTD5, ITGB6, ZNF611, PPT2, ORMDL3, REEP5, PSMD1, C1S, NPFFR1, GAB2, SLC38A1, PLEKHG4B, TLL1, KLHL5, HLA-DPB1, FXYD3, ABCC4, ZNF236, NFATC2, KCNJ9, RRP8, CADPS2, OPA1, DENND1B, PRUNE2, ZNF160, USP3, SLTM, STXBP4, CREB1, TMT1A, CLSTN3, RHOF, ARHGAP5, AMD1, ATP8A2, TRPC1, APOL6, NDUFA3, SPRY3, ASB1, PRKAR2A, SNX30, SLC12A7, ADAMTS5, MYT1L, CMTM6, DBT, TOM1L1, TNFRSF1B, FYRD1, TRAPPC1, IVD, FUT9, RBMXL1, ABCB11, MYSM1, CACNA1E, GATA5, SLC16A10, SLC7A8, THOC5, SYNGAP1, DDX51, GANAB, CLYBL, UBE3D, CLCA2, STRAP, POLDIP3, P4HA3, XPNPEP3, MPZL1, HNF4A, CERS5, GABRQ, ZNF486, ZNHIT6, TRIM59, PTCH1, NDUFS1, GRPEL2, GGA2, SFXN1, DLGAP2, CES2, DNAJB2, ATRN, FBXO31, CDIPT, IL17D, RIMS3, PRX, SLC41A3, CTC1, STK40, MAPK9, HDAC2, SLC31A1, RGS17, ZNF730, ZNF81, UBE2Z, SEL1L, C2, BMP2, MRPS21, COG4, EPPIN, RAB3IP, EIF4G3, ARHGEF7, RFFL, FKBP14, HPCAL1, KCNMB1, SPIDR, ATG16L1, PLCD4, LIMD1, REV1, GAL3ST4, PIGG, MIB2, ABCA2, STEAP2, FTO, OTUD3, ATP13A4, PDGFRB, TRIM10, PTCHD1, ATR, TLCD4, LTB4R2, MTCL3, ZDHHC15, NHLH2, ASPA, TRIM25, TSPYL6, ATXN1, PRKAG2, EZH1, FBXO32, DLX2, RXRB, DAPP1, SUCO, SLFN5, ASTN2, RAB3C, DNAJC10, SMARCAD1, SLC6A15, DNAJC3, ZDHHC2, TSPYL2, TMEM106A, RYR1, RAB17, ANAPC16, CSNK1E, MRGPRE, PJA2, KIF15, RAB28, DNAH14, MLEC, BRD3, YAP1, ZBTB4, MAP3K21, POU2F3, ENDOG, SMOC1, SREBF1, OSBP2, ACSF2, PELI1, ENTPD4, MAPK1, DPYSL3, SLC22A7, KCTD3, KCNMA1, BSN, TMEM64, VAPA, NPAS4, CPEB3, NDN, GRM8, ASB2, SCP2, DLG5, PAK6, POLM, RPS9, DCX, ZNF16, DPP8, RND2, NMNAT1, CDH10, CHD2, SOX11, CACNA1I, GPR83, KDR, MMP16, CLDN1, GRM4, RBM8A, SMG1, RICTOR, RAD51, SLC35B4, OTULIN, ENAH, RTTN, PDCD6, BMPR2, FADS3, CKB, AFAP1L2, BACH2, FFAR4, NPR3, HSPA4L, TYK2, FLNA, CADM1, SMAD2, MALT1, FOXJ3, SP1, RAB11FIP2, BAG5, GEMIN5, VWA2, CACNG8, ANTXR1, CDHR1, COX7A2L, SFMBT2, SEC22B, BCL6, DIDO1, TSC22D2, NDUFS7, SLC24A2, RGS8, STIMATE, MAP3K20, KPNA4, CDH17, LAMC2, VRK3, SCN4B, TACC1, KRT15, RPGRIP1L, GRK3, INTS8, TRIM38, ATP6AP1, WNT7B, EPB41, PRRG4, SUV39H1, EEF2K, KCTD7, LPCAT1, SLC37A3, MBOAT2, CYP20A1, IQSEC2, MTAP, ABCB9, PLA2G2F, CDON, MEGF9, RBM28, SIRT1, GMPR2, KCTD8, SOX6, KMT2C, VPS51, SLC2A10, TM4SF1, TTC7A, RPL37A, ATG9B, BORCS8, CNKSR3, PRPF39, NADK, TTYH3, RPS6KL1, MOV10L1, NCCRP1, FXR1, PLPP5, ADCY1, NTM, TAL1, ZNF207, MRPL43, RBBP9, MKLN1, CEP63, NRXN3, HNF4G, ZNF407, BRMS1L, PRMT2, B3GALT1, RNF130, GALNT7, FOXC1, HNRNPF, SPTBN4, EHF, NIPA2, RNF26, EPCIP, YTHDC1, CERS6, PAFAH1B2, INPP4A, JARID2, NDST1, OXTR, CPZ, ZNF585A, SLC30A2, E2F1, IRF7, TCF4, TMTC3, BNIP2, EPHB2, AGO4, FOXP3, UBE2N, ZNF649, BTBD9, PPP1R17, BMF, SMN1, CLASP2, D2HGDH, SULT4A1, TYW1, CEP135, USP6NL, HERC2, ARHGAP4, AADACL3, PTEN, PDE4C, RBM20, ZFPM1, JPH2, CDK6, THSD4, TNS3, MOB1B, DUS2, TH, GAPVD1, ZNF248, CATSPER2, CNPY3, GUSB, NSG2, PIK3CB, SLC10A7, UBR4, LMBR1, IRAK1BP1, IL17RA, ZRANB3, CAND1, PRKCD, FCF1, CELF5, HNRNPUL2, SLC4A1, RPL36A-HNRNPH2, SAMD4A, DGKI, PDE3A, ASB7, PCDH10, ZNF724, SRGAP3, TMEM33, TMEM245, NMT1, VPS13B, PAIP2B, CX3CR1, GNS, ARHGEF12, TK1, CHRNA2, SARM1, EPS15L1, DNAJC2, LCP1, ST8SIA3, PTPRB, COG2, ZNF83, ZNF671, S1PR3, CDHR3, ST8SIA1, SNTB1, ITSN1, GRB10, TRAF3IP3, GLCE, MSI2, KNG1, ACVR1B, MKRN3, MACO1, TULP4, ATG9A, ZNF714, MIEF2, NEMP1, POLK, MKI67, SLC35E1, ZFP28, RHCE, CNIH3, MOCS3, MET, POLA2, RUNX1T1, PPM1A, AASDHPPT, CD53, KMT2A, CDK2, RBM5, NAA40, SAR1B, HID1, RALGAPB, BPNT2, H2AZ2, PHIP, APC2, ZMAT3, ADAT1, AKAP8, RIPK4, TRDN, ICA1, ACTC1, PURB, C6orf89, ZBTB5, MESD, PAX3, PPP1R9A, AADACL2, YAF2, CLMN, ACO1, ZNF391, PGS1, SNRPF, DNM1L, PEX26, OTUB1, STK17B, KCNA6, TACSTD2, SRD5A3, ZNF850, CD40, DUSP11, CPNE6, ERBIN, SLC2A5, DAAM2, DRC4, FAR1, PYGO2, PPARA, ARHGAP32, HNRNPA1, VGLL4, B3GALT6, PGM2L1, RUVBL2, DAB1, HSDL2, MTCL2, CALU, POU2F2, DTX4, LDLRAD3, SPOPL, NREP, HNRNPUL1, GALC, SNX13, PSMA2, CAMK4, DISC1, GRIK3, CERT1, ACADS, CNNM4, GNG12, ACVR2B, TMEFF1, GLT1D1, NELFA, IL12RB2, HNRNPR, PHF21A, SNX1, SUB1, SOX5, RMI1, WWP1, HECW2, NAV1, RASSF2, DENND3, VEZF1, PCDH20, CYP3A5, ELAVL1, KLK10, PLEKHF2, TREM1, SYMPK, CLEC2D, STXBP5L, TAF5L, LSM11, DDHD2, DAO, DDIT4, MR1, NPHP4, HAP1, PAPOLG, BMP8B, MPP4, EIF2AK2, FBXW2, MAP3K9, PAX5, APH1A, GSTK1, ZNF354C, SMYD5, ATP9B, UBN1, CYLD, SLC67A2, SEPTIN7, INTS4, PRKCB, CLCN4, FDXACB1, FRAS1, GEMIN6, FGF2, PIMREG, SSTR1, NR1I2, NCBP1, PTPN9, FOXP1, SLC26A2, JDP2, SPTLC2, SLMAP, RASGRF2, STK4, LRRK1, UNC5D, MDH1B, EIF2B1, REEP1, AP1G1, SLC7A14, INO80D, APCDD1, DOHH, FREM1, ENSA, CALCOCO2, ARL4C, IPO9, RPL28, PLEKHA2, GRSF1, EHD2, ZNF770, EXT1, NFIB, TMC6, RASSF5, YY1, TENM4, RIC3, ABCC3, THG1L, KCTD16, PTGR1, VPS36, PTGFRN, TRUB1, PANK2, TATDN1, CNDP1, ARHGAP10, SLC35F2, PITPNC1, NPAP1, MFNG, ERN1, BRWD3, SLC45A4, EVI5, IGF1R, RREB1, ACER3, PBRM1, NOD2, TNPO2, KLHL15, SIGLEC1, LCMT2, CYB561D1, DCK, ST6GALNAC3, TBCK, ZNF626, CBR1, JUNB, SULT1A1, BRD9, ADAM12, HECW1, RNF38, TMEM132A, DDR2, BNC2, SULT1C4, TMX4, ATF6B, SEMA5A, ALG14, MAML2, BCL9L, STS, LAMTOR3, KLHL8, TET3, NPHP3, SLC38A7, CCNT2, EDEM1, TERT, ABCC5, PDE7A, F11R, TRIM33, LETM1, AMER2, NCKAP1, FZD3, GCSAM, PIK3R3, DYRK2, SERPINB9, MAST4, AEBP1, CLEC1A, PRICKLE1, DEPDC5, TMEM120B, KMT2D, SULT1B1, NECTIN1, SHF, SV2B, SON, ETV1, PDXK, NHERF4, HCAR1, MINDY2, KMT5B, PDE4D, PDE11A, HOMER1, CALHM5, CCPG1, DHRS1, POU2F1, CFAP68, CLCN5, IRAK3, PAK3, SLC25A53, MED12L, MEAF6, PBX2, RAB35, ADGRV1, KCNA1, LRP5, PLXNB1, TTLL3, QDPR, SMAD9, SESN3, DNMT1, BCAR1, SERF2, SLC2A3, ESR1, ZDHHC22, TRAPPC10, DNAJC5, INHBA, CHRD, MACROD2, USP35, SLC26A6, SH3BP2, KLB, IPO4, MAN1A1, LANCL2, AJAP1, NIPAL3, EDRF1, JAZF1, NRP1, CHD5, GORASP1, NCOA2, DIP2C, SLC6A17, DOCK4, TRIM9, MBTD1, SNRPD1, RNF152, NDRG4, MTREX, GRIN3A, MALSU1, CRYZL1, POLA1, NAA50, GRM2, AKAP12, NPLOC4, MINK1, IL1R1, DFFA, OPCML, POFUT2, KCTD20, MEF2D, SEZ6L, CNNM2, BAG2, SLC75A1, TAB3, FOXG1, ZNF101, ARPP19, RALGPS1, ACACA, PIKFYVE, CGAS, UQCRB, PRMT1, CDAN1, MARF1, XPOT, TRIM6, TGFB1I1, TUBA1C, KIF3C, PCDH1, TRIM29, AFF2, SHPK, SSR1, TNPO1, STAT3, MED16, CDH23, CEP164, FBXO3, LONRF2, MAP4K4, CCSER2, APOLD1, TRIM67, GPR85, OGFOD2, SMN2, B3GALNT2, ETS1, ARL15, NEDD4L, MAF, ACSL4, IL18, ACAP3, SNX16, ARHGAP26, GPCPD1, PPP2R5C, IL16, PCGF3, SPIN4, WDPCP, UHMK1, ZNF333, CDC42SE2, ZC3H12C, PLA2G4C, NAP1L1, ATG4C, CARF, VPS18, KAT6A, TBC1D16, NECTIN3, PNPLA7, FGF1, MPP3, PRTG, HIP1, NOS1, UTP25, SLC2A14, DCP2, CREB3L2, SYS1, ENDOV, CBLL1, SNAP25, L3MBTL4, CLSTN2, CNTN5, CNOT9, NME1, MECOM, RYR3, FEM1C, SUSD6, POGZ, NIPA1, KLF9, INTS6, ZNF653, TBPL1, KCNK3, LRP3, RAP1GDS1, DCUN1D3, FOXP4, MSH6, SLC38A9, GULP1, MED28, ZKSCAN3, STK35, GATAD2A, MYNN, KIF1C, ERCC3, DCLRE1B, GABRB3, GTF2H5, DUOX1, NAV2, PGR, ABCE1, REL, ARID1B, MCOLN1, ETNK2, CHID1, TMEM161B, LRFN3, HLCS, PLXNA1, ZSWIM6, ZRANB1, SERBP1, AFF4, PPP1R12B, PRDM6, RSAD2, NAA38, ANO3, SMAD4, RTL10, LONP1, RPL23, MARK1, SPAST, MAPT, ADAMTS3, MAPK10, EXOG, PRKX, SIRPG, COX18, MATN4, UGGT1, SFXN2, ATP5PB, SRSF4, PPIL2, NFKBIB, WASHC4, SNX11, DIO2, HIVEP2, ST18, MTO1, TTL, SLC25A24, GPR135, UBE2G1, MYEF2, TRIP11, CACNA1D, ACOX1, CDS2, HJURP, INCENP, MIER1, CSTB, BICD1, AKAP5, SLITRK4, ADAM11, DLC1, SCAI, THBS2, FHOD1, CMTM8, GPAT4, ELFN2, KCTD13, CYB5B, HIC2, XPO1, OBSCN, LIFR, GTPBP1, EGFL8, NT5C1B, PLAG1, PAFAH1B1, SPICE1, TSHZ2, JMJD7-PLA2G4B, MVD, IKZF4, SH2D1B, NEXMIF, PPP2R1B, AR, TFDP1, PPIE, SLC22A5, CPD, ZNF33A, NLN, MAPK11, DSTYK, PLCB1, ACP6, SLC39A13, TP53AIP1, GRIN2B, GATC, GMFB, TBL1XR1, PHF6, RTF1, BFAR, RIF1, PLEK2, GPR155, MCMBP, ARHGAP44, SMG7, B4GALT5, RADIL, LMBR1L, TEX2, ARHGAP28, PHF20, CEP76, GAS7, RNF168, EPHX2, ZNF268, DCAF17, SECISBP2, LHX4, SLC11A2, GPR55, GABRA4, PDPK1, SLC39A8, ZNF70, XPC, CTCFL, TUSC2, PTPN23, ADGRE2, SAR1A, DCUN1D1, TNFAIP8, TSNARE1, SRRM1, RPL31, GTF2H3, ZBTB37, LIMK2, DPP10, TNS1, DBNL, INSL4, PPHLN1, SYK, KCNJ2, MLLT3, RBL1, ANKRD33, ITIH5, DCAF8, BCL6B, TGIF2, RPAP2, PPP4R3B, TMPRSS11E, NCBP2, SETDB2, ADGRF3, MYCBP, CTBP1, ARL8B, GFOD1, HOXC11, MAD2L1, ALS2CL, ABI2, UHRF2, COPS8, ZNF473, SSH3, ZIC3, PLEKHG3, TNRC6C, ZFPL1, NR2F2, PREPL, DUSP6, TCF20, PROX1, TAF1, GGT7, LYSMD3, PCYT2, RIPK1, HHIP, GPRC5A, TEX9, MLXIP, MUC21, AKAP11, UBE2D3, ESRRB, EVL, ASXL3, SRSF10, NF2, TGFBR3, UMPS, IKBKB, AMZ1, SLC1A2, TTC28, HYCC1, TRIT1, NTN1, SNX22, C6orf62, ATP2A2, PDLIM5, HUWE1, PIAS2, SENP2, ENPP4, SPOCK2, USP36, CLCC1, UBE3A, PIK3R1, ZKSCAN8, RPAIN, PDE4DIP, SYNGR1, CES4A, RALGPS2, ZNF483, TRIM71, ELF3, IPMK, TMEM106B, STAM2, PPIP5K2, LIN7C, SOD2, NRL, KLF13, SPOCK1, ALOX5AP, PRDM2, BCORL1, PPIP5K1, GOPC, ULBP1, ETFBKMT, WDR6, SHANK2, GPR12, SEC63, COA3, RUBCN, EIF4E1B, CDK8, SNRNP48, FGF12, GPR61, U2SURP, PEG3, AGFG2, RASGEF1B, SH3BGRL2, DBN1, GJB4, DERL2, B3GAT1, TYW3, SRM, GOLGB1, CASP2, ANKRD17, PGAP6, CSNK2A2, TUB, MVB12A, ZBTB39, XYLT1, UBA6, MCM2, ZBTB43, DACH1, TDRP, CLCN6, INPP4B, GNA12, SHISA9, PRSS33, ZNF197, CACNA2D3, NTRK2, TNC, FRK, ACSM1, OTUD4, HS3ST5, ZNF555, BDNF, PTPA, LMTK1, MAPK4, HLA-DQB2, RBFOX2, RUSC1, SFT2D2, ECE1, ANKRD26, ZNF451, DPF1, CIB2, KIF3A, ZNF557, MOB2, IPCEF1, MFGE8, OTUD7B, SIRT3, FGF14, FPGT-TNNI3K, NSD2, ECI2, RIMKLB, TIMM21, GPR78, EIF2B5, PLEKHA3, NCAM2, DDX54, GTF3C5, MATN1, ADCY9, RCOR1, GUCY1A2, GRM6, ATXN3, PHC3, SEMA4F, ABCC8, TRIM66, INTU, MOBP, ZMYND11, DCUN1D4, TBC1D28, PKP4, ACTR2, MAP3K4, PPP1R2, ONECUT2, CDHR5, PIK3C2B, FBXO40, OCRL, SLC30A1, SLC25A25, CMKLR1, FAF1, HEPACAM, CTNND2, B3GALT5, CCND2, CLASP1, HLF, ATP6V1A, TP53INP1, UNC13A, MYCL, TP53BP1, DDX21, TSTD2, ISG20L2, CLOCK, FMNL3, SNN, TMED8, LCOR, CDK5RAP2, PLA2G15, RTN4, RPRD1A, KMO, FRZB, ETF1, BMPR1A, SATB1, DKC1, FUS, SCLT1, ZNF518B, ZNF302, PMP2, AMOTL1, STX3, AFG2A, DDI2, MTF2, CLDN10, CHTOP, GSPT1, IAPP, KCNC3, PPP2CA, EXOC3L4, DGKQ, ARHGAP30, ANKRD11, CASP10, TSC2, GLG1, CYTH1, MFAP3, PCNP, CD9, ACVR1, ZNF500, ZNF233, PHF19, NOTCH2, NCMAP, TMEM97, FAM3A, RAB11FIP3, BZW2, SH3TC2, ADD2, KCNS2, IMPDH1, SLC52A2, SLC35A3, TMPRSS11B, DENND1A, PPP3CA, EIF5B, PTCD3, SLC30A7, USP31, ARCN1, MAN2C1, KCTD10, HIPK1, MAP3K1, HSPA13, IL17RD, PTPN13, GFPT1, SUGT1, PHC1, ZNF621, TTC3, SEMA6A, GCLC, SH3PXD2A, APH1B, NUDT16, HERC4, GSR, TJP1, UBE2H, AK5, PREX1, SAMD8, EPB42, TXNDC17, ACADVL, SMC5, PHF13, THSD7A, ZNF585B, PER1, AP3S2, ZBTB8B, ABCD4, ITIH1, GIGYF2, AGK, ZNF614, MOCS1, ADIPOR2, MGAT4A, CAPZA2, ATRX, TEP1, AP4M1, SLC5A3, ZNF35, KCNC1, ZDHHC3, SSR3, SCAMP1, NAPB, ARHGAP20, DDX3X, HNRNPD, NFRKB, FCMR, QKI, TOMM40, SNIP1, HERC1, NACC2, NUBPL, GRHL2, NR6A1, WDR12, PDHB, MYO5B, KCND3, OR11A1, CORIN, POFUT1, RBFOX3, PTPN14, MC1R, TAF1B, NCAPG, NKD2, ITPKB, AKIP1, SLK, SNRNP200, ZC3H6, LBR, DUSP7, KIRREL1, PGAP1, PIN4, SRSF5, MED24, TRIM35, STK38L, MYB, HMGB3, RASEF, TENT4B, DSC1, CSNK1D, ZFHX3, GLO1, ARHGAP35, RAP2A, DCLK1, FRRS1L, MPI, TMEM144, ERAP1, ANKRD13C, VGLL3, MRPS14, NAPG, STX7, XAF1, SLC8A1, BMI1, SNX8, PLEKHA5, PCDH17, AGBL4, TMEM132D, DNAJA2, ALS2, PDPR, RAB11FIP4, GUCY1A1, NABP2, EEF1A1, SEPSECS, NDUFB6, CELF2, HTRA1, CDK5R1, XPO7, NYAP2, KLK2, ZMYM2, WAPL, BRCA1, PARP3, CASZ1, FNTB, RHBG, ZBTB26, POLR3G, FRMD5, MARVELD2, LSM4, CUX1, SUDS3, SARNP, SLC33A1, HIF1AN, TFDP2, PPIG, EIF5, FABP6, PPM1K, SLC6A19, SACS, CHL1, MSTO1, DYRK1A, ZFAND5, OPA3, EZR, PRKAA2, CHST6, ZFP14, C5AR1, NRXN1, SYNCRIP, ABR, CEP43, IFT122, SUMF1, ETV5, PAWR, FOXH1, MYO1A, LPAR3, NAA15, TFE3, METTL8, HADHA, MXI1, TRPM3, ZNF226, IFT46, CTSC, ANTXR2, LHX9, EXD3, NEGR1, LSAMP, POLR3E, SLC16A12, FIGN, ACTR8, TENM1, IGF1, PLD5, PCCB, ZC3H15, SUN2, GOT2, COL28A1, RAB27B, AGO3, EIF4E3, ZNF697, DACH2, MTF1, RBM15B, YOD1, ITGB5, CANX, TOLLIP, TRAPPC6B, SLC24A5, KCNJ6, CEP55, PDE1C, CD38, DYNLL1, MYLK4, RGMB, CCDC88A, ARIH2, NUP155, ATL2, CMKLR2, AGAP2, MYLK, FZD4, SUPT16H, SELENOI, DUOX2, ZBTB40, DLX1, FAT3, WIPI2, CELF1, A1CF, RNF43, SOAT1, MAFG, AGFG1, RRP1, ZNF24, RNF115, SLC7A6, TBL3, GALK2, CISD2, BTBD3, PRKAB2, H6PD, KCNA2, FBXO45, KDM5D, SPECC1, PLCL1, PKD1L2, SEPTIN1, ISYNA1, RFK, IL6R, DCXR, BPI, HSBP1, FLVCR2, CHGA, COMT, DIS3L, SDK1, SPTBN2, ADORA1, FOXO3, HOMER2, EPHA5, ATP10A, ZCCHC2, PTGIR, HMGXB4, G3BP1, PDHA1, PLEKHA8, TNKS2, RAB26, AGO1, GPR180, MIP, DCBLD2, AFF3, NFIA, ELK1, DHX35, ASPNAT, LNPEP, VOPP1, TUFM, PDE12, SORD, GRK6, ZIK1, KDM5A, UFL1, RIMS1, KIF9, GAN, BCAT1, TESMIN, GTF2A1, ATG16L2, MMS22L, DYNLL2, PSMB7, ADAMTS13, PPP6C, SLC4A4, PDP2, NET1, NABP1, SLC44A1, RAB42, NOX5, ZNF813, RAD18, UNC5C, RAD1, ZRANB2, UBE2V2, INPP5B, FYCO1, GSTO2, TRMT1L, VPS53, GDAP1, CPSF6, FBN1, ATP6AP2, PRKD3, TPBG, HTR2A, PLXDC1, TFR2, RAB18, ZNF140, CECR2, PPP1R3F, TSN, CHRND, CRACR2A, FOXK1, KIFAP3, GREM2, HMGCLL1, DZIP3, KDM4C, IRS1, PLCXD1, TRIM31, HTR2C, NFAT5, PITPNM3, UTS2B, HUNK, SSX2IP, CCNG2, DCTN3, IYD, KLF7, KPNA5, RIMS4, SMAP1, ZNRF1, BRWD1, NFATC2IP, CREBRF, PLEKHG1, TRPC4, CAMK1D, GPR63, IQSEC1, PRSS27, MTMR3, PYM1, SS18L1, TMEM127, EAF1, CTDNEP1, SDAD1, PCYT1A, APTX, GPR82, KCNAB2, SEMA3A, ATP7A, TMC7, HIPK2, TXNDC2, ZFYVE26, PPP2R2C, KCNQ3

Column: supp_btv023_supplementary_table_3.xls-miRanda_Targets-Hunter
Caption: Supplementary Data
Genes (442): CADM1, SLC60A2, ABHD17B, RBSN, FOXO1, HOXC12, STX7, MAG, TTC7A, KCNQ3, PLEKHG4B, TRAIP, CDAN1, DGLUCY, ARID3A, GPHRA, PTEN, SEC22C, KCNH6, DGKI, TMC6, NABP1, CTH, CD2BP2, LILRB3, PGS1, PELI2, GLYCTK, NGFR, HOOK3, ZWINT, POU2F1, ZNF418, ING5, CES2, HDAC2, BRD4, IVD, PTPRT, SMAD2, STK4, FPGT-TNNI3K, NCKAP1, TRPM4, CHRM3, PPM1F, MKLN1, PLD2, ARHGAP44, MYO9B, ABHD12B, TNFSF4, HPCAL1, RIMS3, TNXB, KLHL9, CLMN, CAMK1D, ALPI, LPCAT1, TTC39A, RFFL, VPS52, ATP11A, NKTR, NCOA6, ZNF549, RPL37, SNX33, MDH1, SNX29, ZNF367, ZNF468, SHB, NDUFV3, NLRP1, CYP27C1, KLK2, ABCB8, KCNJ9, PFAS, COL16A1, RAB10, ZNF37A, ITPK1, HSD17B2, DCBLD2, ABL2, MKI67, IGFBP2, KCNS2, BNC2, FBF1, NFE2L1, HERC2, SLC35D1, TMEM184A, CNGA3, TANC2, KCNMA1, CBL, RXRB, ZNF333, PALM2AKAP2, SUSD6, CBX8, KLHL2, GANAB, NFAT5, TRMU, KLF8, CLN5, AQR, BRWD1, HERC1, PSTPIP1, ANKRD33, PCBP4, PCGF5, SDK1, DNAJC19, SSTR1, ZFP37, APBB1IP, CEP78, SNX20, HIVEP3, RBMS2, COLQ, RBM39, DIDO1, ZNF331, UBE3B, NEGR1, PPP1R1A, KAT5, POLR3D, PLEKHA8, SURF4, ADAMTS19, CERCAM, SPTB, DCAF4, MRPS24, STX3, RASGRP2, VPS41, CTRC, SERPINE1, CNKSR1, CASP10, RAB11FIP4, TMOD1, ATG2B, POLR2M, PLAGL2, SH3TC2, ADAM11, UROS, COL24A1, DCAF10, IRF5, LIMD1, APBA1, ANKH, LMTK2, PRDM15, TIGD5, SLC26A6, SORCS1, ATP9B, BRAP, PTPN14, TMEM67, PMEPA1, CEP192, IL16, DBNL, SEPTIN8, ABI2, DARS1, NIBAN2, NBN, FOXP1, ABCB5, GNL1, CYB5R4, ABCC6, CIDEB, RAPH1, RPL24, ARID1A, ADNP, ENTREP3, PPP2R5D, MYLK, RHEBL1, FRMD6, CYP2D6, TMPRSS7, LMTK1, ZDHHC22, RC3H2, MTERF3, ZC3HAV1, KDM5A, RABL6, RCOR3, WWTR1, ZMIZ1, PDCD1, LSS, CNOT10, ZNF544, GAB3, NF2, RADIL, CCNF, PDE3A, ADD2, MAP3K21, KIF26A, PLA2G7, F2R, UST, RPUSD3, PARP3, GRIN3A, PEX26, SPTA1, FANCA, DOT1L, TSPYL6, CRKL, GNB1L, MYRF, CDKN2B, GMPR2, SNX22, SLC4A4, COPS7B, ARIH2, MBNL3, SEMA4B, EFNA1, AKR1C1, PALM, ADAM12, SIN3A, HNRNPA3, SCAMP5, TUBB3, SPIB, MGRN1, NUDT16, CCNL2, ELOVL6, CTSK, ZNF714, BTAF1, NLE1, GAB2, G3BP2, ABCB6, SLC9A6, CNTN5, NEIL2, VPS13B, B3GAT3, CD40, CCDC85C, AR, TRAPPC6B, RBM7, ALDH1L1, GPI, GABRB3, SH3BP2, LIPG, QTRT1, FLRT2, KLHL21, LIG1, NPHP4, ATF7, NLRC3, PFDN6, TMX4, CNR2, WDR1, BRD8, PAQR3, STAMBP, CRHR1, VANGL1, BCL6, KCNN3, PIP5K1C, SSBP2, TNC, KSR2, VILL, ANK1, CNKSR3, LARP4, PGAP1, KIAA1191, VPS53, PGRMC1, XPC, RANBP10, AFF3, UNKL, SLC9A9, SLC27A1, NOP2, HAT1, LYRM4, RNF130, MYL4, GRK6, PDIA3, GORASP2, INO80E, SLC34A1, EZH1, EAPP, CNNM2, DMGDH, CDH23, THRB, TWF1, SHC2, PKD1, NREP, NUDT11, CFAP91, ZNF587B, LRP5, NAPB, REV3L, VTI1A, DNAH14, FGD6, BAG5, MTHFR, PLEKHA3, PDGFC, TRIM35, NUP98, OAZ2, ZNF583, CNTNAP4, GPT2, CTNS, KCNB1, EHHADH, CLEC5A, GYG2, DENND2B, GPX8, TMED10, DBF4, ZNF740, ZNF652, ACHE, CRHR2, TNRC6B, NDUFB5, WNT9A, ZNF585B, MAMLD1, MTCL3, MDGA1, LRRTM2, DHX8, ATG7, CFLAR, ATG9A, EHD1, PPFIA2, PDGFRB, PLCG1, ACTN4, EME2, AJAP1, ASB4, SLC7A11, RGPD1, AMOTL1, RNASEH1, CEP43, RIN1, HOXC5, RBPJ, C1S, BACE2, ATPAF1, GDAP2, ZHX3, SPAG8, EIF4E, WSB1, ZNF426, LTBP2, USP28, TPPP, UTP25, RIN3, PLXNA4, PUS7, SP5, FANCC, RHBG, DDAH2, SELPLG, PDZD8, RASSF3, ABTB2, ATXN2, TP53BP1, TAP2, TPBG, SLC9B1, ZNF827, MESD, MYO18B, FHL3, USP47, PARVB, IMPG2, FSTL1, NDEL1, SMG6, COL20A1, DPPA4, IFT140, CCS, HEG1, MAVS, TPR, ELFN2
